Source: Rummagene, which extracts columns of genes from supplementary tables. Genes are given as human symbols even where the study used another organism, and not in the table's order.

Genes (166): ABCA13 ADA2 AGT AGXT2 AIM2 ALPK2 APLN APOBEC3A APOL3 ATP10B BANK1 BTNL3 C4BPB CAPN6 CAV1 CCL21 CCL23 CCL25 CCL28 CD19 CD1C CD22 CD24 CD48 CD52 CD79B CD83 CDKN1C CEACAM5 CEACAM6 CEACAM7 CEMIP CHGB CLCA4 CLEC2D CLEC4D CMKLR1 CR2 CRIP1 CSF2 CST7 CSTA CTLA4 CXCL13 CXCL5 CXCR1 CYP2W1 DEFA6 DUOX2 F5 FBLN2 FCAMR FCRL1 FCRL2 FCRL3 FCRL4 FCRL5 FDCSP FGA GABRP GBP5 GIP GJB2 GOLM1 GP2 GPR35 GRAMD1B GTF2IRD1 GZMK H2BC14 HAPLN4 HBB HBD HIF3A HK3 HLA-A HLA-C HLA-DQA1 HLA-DQB1 HSD11B1 HTRA3 IDO1 IFI16 IFIT1 IL18R1 IL6 IRAG2 ITLN2 JCHAIN JPH2 KBTBD8 KCNJ2 KCNJ8 KCNK13 KLHL14 KLHL6 KRT20 LCN2 LGALS2 LMO3 LYZ MCAM MGP MIS18BP1 MMP9 MS4A1 MYBL2 MYO7A NEB NOS2 OTOP3 P2RY10 P3H2 P4HA3 PDZK1IP1 PLA2G2A PLB1 POPDC2 PPARGC1A PRKCB PRSS2 PSMB9 PTPRC RAB17 REG3A REG3G RGMA RGN RIPOR2 S100A12 SAMD9L SELPLG SFRP1 SLC12A7 SLC28A2 SLC34A2 SLC38A4 SLC6A14 SMPD3 SNCA SOX8 SP140 SPIB SPTB STAP1 STX1A SULT2A1 TACSTD2 TCN1 TENT5B TFPI2 TIMD4 TLR4 TMPRSS15 TNFAIP8 TNFRSF11B TNFSF11 TREH TUBB2A UNC5CL UNC93A VNN1 VPREB3 WDFY4 WNT11 ZNF138
Column: 12920_2016_166_MOESM6_ESM.xls-Feuil1-Additional_file_6_List_of_differentially_expressed_genes_in_NEC_and_CD
Caption: individual functions in the two diseases (Fig. 3a). Overall, we noted that more than **6**  List of differentially expressed genes in NEC and CD. (XLS 68 kb)

Genes (14): ACTB B2M CXCL10 CXCL8 DEFA5 DEFA6 HBA2 HBG2 LCN2 REG3A TFF1 TFF3 TLR10 TLR4
Column: 12920_2016_166_MOESM1_ESM.xls-primers-Additional_file_1_Primers_used_for_qPCR_in_this_study
Caption: Total RNA from **1**  Primers used for qPCR in this study. (XLS 48 kb)

Genes (190): ACSF2 AGXT2 ALDH1A2 ALPI AMN AOX1 APOA1 APOBEC3A APOC3 APOL3 ATP10B B3GNT6 BMP3 C1QB C1QC C4BPA C4BPB C6 C8G CA4 CA9 CALHM6 CASP5 CCL28 CD177 CD38 CD80 CDHR2 CDHR5 CEACAM5 CEACAM6 CEACAM7 CEMIP CHAC1 CHST13 CIDEC CLC CLCA4 CLDN18 CLEC4D CLEC5A CRABP2 CRIP1 CSF2 CSF3 CTLA4 CXCL10 CXCL5 CXCL9 CXCR1 CYP2D6 CYP4F2 DAB1 DGAT1 DUOX2 ENPP7 ESPN EVPL F10 FABP6 FADS6 FBLN2 FCAMR FCRL4 FDCSP FGFR3 FSTL1 GAL GAL3ST1 GBP4 GBP5 GCA GIP GLT1D1 GMPR GOLM1 GP2 GPD1 GPR15LG GSTA2 HBD HK3 HSD11B1 HTRA3 IDO1 IFI44 IFI44L IGSF9 IL11 IL13RA2 IL18RAP IL33R IL6 INPP5J IRF4 ITLN2 JAK2 JCHAIN KCNG1 KCNJ2 KCNJ8 KDM8 KLHL14 LAMP3 LCN2 LCP2 LGALS2 LILRA6 LMTK1 LRRK2 LST1 LY96 LYZ MARCO MGAM MLXIPL MMP10 MMP12 MMP25 MNDA MRAP2 MRGPRF MRO MS4A10 MT1A MT1G MT1H MUC4 MUC5B MZB1 NAGS NCF2 NLRC4 NOS2 OTOP3 PADI4 PCSK9 PDZK1 PDZK1IP1 PHOSPHO1 PI3 PKLR PLB1 PLCH2 PLEK PRRX2 PTPRR RAB17 REG1B REG3G RGS18 RHOD S100A12 SAMD9L SFRP1 SFRP2 SLAMF7 SLC13A1 SLC26A3 SLC28A2 SLC2A14 SLC34A2 SLC34A3 SLC39A4 SLC5A9 SLC6A14 SLC6A19 SLC7A11 SMPD3 SNX10 SOAT2 SSTR1 SSUH2 STC1 SULT2A1 SUSD2 TCN1 TFPI2 THBS2 THY1 TIFA TLR4 TLR8 TM6SF2 TNFRSF11B TNFRSF17 TREH TREM2 UBD VNN2
Column: 12920_2016_166_MOESM8_ESM.xls-NEC_vs_pedCD-Additional_file_8_List_of_differentially_expressed_genes_in_NEC_and_pedCD
Caption: identified in NEC also appear to be modulated in pedCD [26] (see Additional file **8**)  List of differentially expressed genes in NEC and pedCD. (XLS 68 kb)

Genes (763): ABCA13 ABCC6 ABCD1 ABCD2 ACOT2 ACP3 ACSF2 ACSM2B ADA2 ADAM28 ADAMTS8 ADAMTSL2 ADGRB2 ADGRD1 ADM2 AFM AGPAT3 AGT AGTR2 AGXT2 AHSP AIF1 AIM2 ALAS2 ALDH1A2 ALKAL1 ALPI ALPK2 ALS2CL AMBP AMDHD1 AMN ANKRD22 ANKRD29 ANKRD9 AOX1 APBB1IP APCDD1L APLN APOA1 APOBEC3A APOC3 APOL3 AQP10 AQP8 ARC ARHGAP15 ARHGAP25 ARHGAP30 ARHGDIB ARHGEF4 ARID3A ARL4C ARL4D ARSL ATM ATP10B ATP13A4 B3GNT6 BAG2 BAHCC1 BANK1 BDKRB1 BIN2 BIRC3 BMP1 BMP3 BOK BPGM BTK BTLA BTNL3 C1QA C1QB C1QC C1QTNF12 C1orf198 C4BPA C4BPB C5orf46 C6 C8G CA4 CA9 CACNA1D CACNG4 CALCA CALHM6 CAPG CAPN3 CAPN6 CARD16 CARTPT CASP12 CASP5 CASQ1 CASQ2 CAV1 CAVIN3 CCDC120 CCDC80 CCL21 CCL23 CCL25 CCL28 CCL4L2 CCR5 CCR6 CD177 CD180 CD19 CD1C CD2 CD22 CD226 CD24 CD28 CD38 CD3D CD48 CD52 CD69 CD79A CD79B CD80 CD83 CD84 CDC7 CDHR2 CDHR5 CDKN1C CEACAM4 CEACAM5 CEACAM6 CEACAM7 CEL CELSR3 CEMIP CES1 CFL2 CHAC1 CHGB CHKA CHST13 CIDEC CIMAP3 CKB CLC CLCA2 CLCA4 CLDN18 CLDN5 CLEC17A CLEC2B CLEC2D CLEC3B CLEC4D CLEC4G CLEC5A CMKLR1 CMTM2 COL27A1 COXFA4L3 CPXM2 CR1 CR2 CRABP2 CRIP1 CRLF1 CRYAB CSF2 CSF3 CSPG4 CSRP1 CST7 CSTA CTLA4 CTPS1 CXCL10 CXCL13 CXCL14 CXCL5 CXCL9 CXCR1 CYBB CYP2D6 CYP2W1 CYP4F2 CYS1 CYSRT1 CYTIP D2HGDH DAB1 DAPP1 DCANP1 DDX60 DECR2 DEFA5 DEFA6 DGAT1 DGAT2 DGKQ DLK1 DNAH1 DNAJB1 DNAJB5 DNASE1L3 DOCK10 DOCK2 DOCK6 DOCK8 DUOX2 DUSP26 EAF2 EBF2 ECEL1 ECSCR EFNA1 EGF EHF EIF4EBP1 ELN ENPP2 ENPP7 EPB42 EPDR1 EPS8L2 ESPN ETNK2 EVPL F10 F5 F7 FABP6 FADS6 FAM107B FAM216B FAM3B FAM3D FAM43A FBF1 FBLN2 FCAMR FCGR3A FCRL1 FCRL2 FCRL3 FCRL4 FCRL5 FDCSP FGA FGFR3 FLCN FMOD FN3K FOXP4 FSTL1 FSTL3 FYB1 GABRP GAL GAL3ST1 GALNT16 GALNT17 GALNT18 GAPT GBP3 GBP4 GBP5 GCA GCNT3 GDF3 GIMAP2 GIMAP4 GIMAP7 GIP GJB2 GLT1D1 GMFG GMPR GOLM1 GOLT1A GP2 GPD1 GPR141 GPR157 GPR15LG GPR174 GPR35 GPRIN3 GPT GRAMD1B GRIA4 GSAP GSTA2 GTF2IRD1 GYPA GYPB GZMB GZMH GZMK H1-5 H2BC14 H2BC3 H3C10 H3C12 H4C4 HACD1 HAO2 HAPLN4 HAS1 HBA1 HBA2 HBB HBD HBE1 HBG1 HBG2 HBM HCLS1 HDAC9 HELLS HEMGN HERC5 HES4 HIF3A HK2 HK3 HLA-A HLA-C HLA-DMA HLA-DMB HLA-DOA HLA-DOB HLA-DPB1 HLA-DQA1 HLA-DQB1 HLA-DRB5 HOPX HOXA10 HP HPGD HPGDS HPN HSD11B1 HSD17B14 HSPA1A HSPA1B HSPA6 HSPB1 HSPB3 HSPB8 HTRA3 ICAM3 ICOS IDO1 IFI16 IFI44 IFI44L IFIH1 IFIT1 IFIT1B IFIT2 IGF2 IGFBP4 IGFBP6 IGLL5 IGSF9 IL11 IL13RA2 IL17B IL17REL IL18R1 IL18RAP IL22RA2 IL33R IL40 IL6 INPP5J IRAG2 IRF4 IRF8 ITGA4 ITGAL ITLN2 JAK2 JCHAIN JPH2 KAZALD1 KBTBD8 KCNE4 KCNG1 KCNJ2 KCNJ8 KCNK13 KCNMB1 KDM8 KIFC3 KLHDC8B KLHL14 KLHL6 KLK12 KLRB1 KLRC1 KNG1 KRT1 KRT17 KRT20 LAMP3 LAYN LCN12 LCN2 LCP1 LCP2 LDHC LGALS2 LGALS9 LGALS9B LIF LILRA6 LMNB1 LMO3 LMTK1 LPXN LRRC10B LRRC3 LRRK2 LSP1 LST1 LTB LTBP4 LY96 LYPD8 LYZ MAMDC4 MAP2K6 MAPK4 MARCHF1 MARCO MAST3 MCAM MEDAG MEIS3 MELTF MFAP5 MFSD2A MGAM MGP MINDY4 MIS18BP1 MLXIPL MMP10 MMP12 MMP25 MMP8 MMP9 MNDA MNMIP1 MORN5 MRAP2 MRGPRF MRO MS4A1 MS4A10 MS4A4A MS4A6A MS4A7 MSLN MSRB3 MST1 MSX1 MT1A MT1G MT1H MT1X MUC4 MUC5B MX1 MX2 MXRA8 MYBL2 MYH3 MYL4 MYL9 MYO15B MYO3A MYO7A MZB1 NAGS NAP1L1 NAV3 NCF1 NCF2 NCS1 NEB NIPAL4 NLRC4 NOS2 NXPE1 NXPE2 OAF OAS1 OAS2 OGG1 OLFM2 OSBP2 OSBPL8 OTOP3 OTULINL OXER1 OXTR P2RY10 P3H2 P4HA3 PADI4 PAPPA PARM1 PARP15 PCDH12 PCP4 PCSK1 PCSK1N PCSK9 PDLIM3 PDLIM4 PDZK1 PDZK1IP1 PHACTR1 PHOSPHO1 PHYHIP PI16 PI3 PIPOX PKLR PLA2G2A PLA2G2D PLAGL2 PLB1 PLBD1 PLCH2 PLEK PLXNC1 PNMT POPDC1 POPDC2 PPARGC1A PPBP PPP1R17 PPP1R1B PPP1R3C PRDM16 PRKCB PRODH PRRX2 PRSS1 PRSS2 PSMB9 PTGDS PTGIS PTGS1 PTPRC PTPRR PWWP3B PXDC1 PYCARD PYHIN1 RAB17 RAMP1 RCN3 REEP1 REG1A REG1B REG3A REG3G REN RENBP RETREG1 RGMA RGN RGS18 RHOD RHOH RIPOR2 RNF182 RNF186 RNF224 ROS1 RSAD2 RUBCNL S100A12 S100A4 SAMD9 SAMD9L SASH3 SBSPON SCARB1 SCARF2 SCNN1D SCRG1 SCT SELENOW SELL SELPLG SERPINE2 SERPINH1 SERTAD1 SFRP1 SFRP2 SFRP4 SGCA SH2D1A SH3BGR SIT1 SLAMF7 SLC12A7 SLC13A1 SLC19A1 SLC20A2 SLC22A17 SLC25A4 SLC26A11 SLC26A3 SLC28A2 SLC29A4 SLC2A14 SLC2A7 SLC30A2 SLC34A2 SLC34A3 SLC37A2 SLC38A4 SLC39A4 SLC46A1 SLC4A1 SLC4A10 SLC5A9 SLC6A14 SLC6A19 SLC7A11 SLC9A3 SLFN5 SMPD3 SMPX SNCA SNX10 SOAT2 SORCS2 SOX8 SP110 SP140 SPIB SPIC SPINK1 SPON1 SPRED3 SPSB1 SPTB SSTR1 SSUH2 ST3GAL3 ST6GALNAC1 ST6GALNAC4 ST6GALNAC5 ST8SIA4 STAC STAP1 STC1 STK17B STK26 STX1A STYK1 SULT1C2 SULT2A1 SUSD2 SYNM SYNPO SYT7 TACR2 TACSTD2 TASL TCN1 TDRD9 TECTA TENT5B TERT TFF3 TFPI2 TGFB1I1 TGFB3 THBS2 THBS4 THEMIS THSD4 THY1 TIFA TIFAB TIMD4 TINAGL1 TLR1 TLR10 TLR4 TLR6 TLR8 TM6SF2 TMCC2 TMEM156 TMEM163 TMEM184A TMEM200A TMEM54 TMEM74 TMPRSS15 TNFAIP8 TNFRSF11B TNFRSF12A TNFRSF17 TNFRSF9 TNFSF11 TNFSF13B TNNI2 TNNT3 TNXB TP53I13 TRABD2B TRAT1 TREH TREM2 TRIM22 TRIM31 TRIM58 TSNARE1 TSPAN1 TSPAN8 TUBB2A TUBB6 UBD UGT2B11 UGT3A1 UNC5CL UNC93A USP9Y UTY VCAM1 VIP VLDLR VNN1 VNN2 VPREB3 VSIG4 VWA2 WDFY4 WFDC1 WFDC3 WIF1 WNT11 WNT2 WT1 XKRX ZFPM1 ZFYVE26 ZNF138 ZNF267 ZNF831
Column: 12920_2016_166_MOESM2_ESM.xls-Feuil1-Additional_file_2_List_of_differentially_expressed_genes_in_NEC
Caption: We used the Illumina HiSeq**2**  List of differentially expressed genes in NEC. (XLS 137 kb)

Genes (6): EBI3 JAK1 KDM5B SOCS1 SOCS3 TICAM1
Column: 12920_2016_Article_166.nxml--Upstream_Regulator
Caption: pedCD, and found that six upstream transcriptional regulators were exclusively altered in NEC (Table **2**)  Exclusive upstream regulators in human necrotizing enterocolitisEBI3KDM5BJAK1TICAM1SOCS3SOCS1

Paper: PMC4722613
